Paper: PMC10655300
Gene lists read by software from the paper's tables and supplementary files (Rummagene). Names were converted to human gene symbols, whatever the organism studied; row order is not kept.

Column: 40104_2023_937_MOESM1_ESM.docx-1-Gene_name
Caption: The basal diet was prepared based on NRC (**1**)  Additional file 1: Table S1. Ingredients and nutrient composition of the basal diet. Table S2. Sequences of real-time PCR primers. Table S3. Effect of dietary MLP on cecal microflora diversity in laying hens challenged with LPS. Fig. S1. Validation of relative expression levels of transcriptome candidate genes
Genes (8): HK2 SPP1 TLR2 TLR4 PTGS2 MYD88 SOCS1 CA4
